Paper: PMC4076746
Gene lists read by software from the paper's tables and supplementary files (Rummagene). Names were converted to human gene symbols, whatever the organism studied; row order is not kept.

Column: fmicb-05-00322.nxml--Gene
Caption: the 3′ Untranslated Region (UTR) of transcripts associated with the UPR and the remaining **1**  UPR qPCR results for tunicamycin treated and VZV infected cellsARMET/MANFEDEM3PPIAUBE2G2NPLOC4 (NPL4)UBXN4/erasinUSP14SEC62UFD1LUBE2J2ATXN3FBX06RNF5DERL1VCP(p97)EDEM1SEL1LOS9DERL2SYVN1 (DER3/HRD1)SELSHERPUD1 (HERP)HSPA2HSPA4HSPA1BGANAB (Glu II)PRKCSHGANCTCP1HSPA1LHSPA4LCCT4CCT7HSPH1PFDN5PFDN2TOR1AUGCGL2 (UGT2)UGCGL1 (UGT1)ERP44CALRRPN1ERO1LDNAJC10 (ERdj5)DNAJB2SEC63CANXSIL1(BAP)PDIA3 (ERP57)DNAJC3DNAJC4ERO1LBDNAJB9 (ERdj4)HSPA5SREBF2RNF139 (TRC8)INSIG2INSIG1AMFR (gp78)SREBF1SCAPSERP1 (RAMP4)MAPK8 (JNK1)BAXMAPK9 (JNK2)HTRA2MAPK10 (JNK3)HTRA4CHOPMBTPS2/S2PMBTPS1/S1PERN1 (IRE1α)ATF6BCREB3 (LUMAN)ATF6EIF2AK3 (PERK)ERN2 (IRE1β)NUCB1CREB3L3 (CREBH)XBP1CEBPB (C/EBPβ)ATF4EIF2APPP1R15A
Genes (56): HSPA4, CANX, UBE2G2, BAX, RNF5, GANC, DDIT3, CCT4, EIF2A, DNAJC4, INSIG2, HSPA1L, PFDN2, UFD1, ATF6B, TOR1A, ERO1A, SEL1L, SELENOS, DERL2, HSPA1B, ATF6, USP14, PRKCSH, EDEM1, HSPA4L, OS9, XBP1, UBE2J2, NUCB1, DERL1, HTRA2, SEC63, INSIG1, DNAJC3, TCP1, CCT7, HSPA2, HSPH1, CALR, SCAP, HSPA5, EDEM3, ATF4, HTRA4, PPP1R15A, ERO1B, PPIA, SREBF1, PFDN5, ATXN3, ERP44, SREBF2, RPN1, DNAJB2, SEC62
